Paper: PMC6185985 (part 5 of 7)
Source: Rummagene, which extracts columns of genes from supplementary tables. Genes are given as human symbols even where the study used another organism, and not in the table's order.

Column: 41467_2018_6498_MOESM7_ESM.xlsx-Sheet1-Unnamed_291
Caption: (Supplementary Table 2) to identify gene-set signatures representing highly expressed cell-type-specific genes (Supplementary data **4**)  Supplementary Data 4
Genes (9): DNER, MGP, HSD11B2, PPP2R2C, LAMB3, KDM3A, DEPTOR, TSC22D1, KLHDC8A

Column: 41467_2018_6498_MOESM7_ESM.xlsx-Sheet1-Unnamed_292
Caption: (Supplementary Table 2) to identify gene-set signatures representing highly expressed cell-type-specific genes (Supplementary data **4**)  Supplementary Data 4
Genes (8): NPTXR, KLHL1, PYCR1, NR2F2, TAB2, FA2H, PPM1L, CYGB

Column: 41467_2018_6498_MOESM7_ESM.xlsx-Sheet1-Unnamed_293
Caption: (Supplementary Table 2) to identify gene-set signatures representing highly expressed cell-type-specific genes (Supplementary data **4**)  Supplementary Data 4
Genes (9): FBXO7, MYL7, KREMEN1, CHST15, ARNT2, ZFP36L1, CKMT2, NOP53, PELO

Column: 41467_2018_6498_MOESM7_ESM.xlsx-Sheet1-Unnamed_294
Caption: (Supplementary Table 2) to identify gene-set signatures representing highly expressed cell-type-specific genes (Supplementary data **4**)  Supplementary Data 4
Genes (8): S100B, NECTIN4, PTPN12, PLOD1, UNC13A, INSYN1, ZC3H12A, HSP90AA1

Column: 41467_2018_6498_MOESM7_ESM.xlsx-Sheet1-Unnamed_295
Caption: (Supplementary Table 2) to identify gene-set signatures representing highly expressed cell-type-specific genes (Supplementary data **4**)  Supplementary Data 4
Genes (8): C1S, HPCAL1, NRARP, GGA2, KAT2B, ECT2, IL33, BEST3

Column: 41467_2018_6498_MOESM7_ESM.xlsx-Sheet1-Unnamed_296
Caption: (Supplementary Table 2) to identify gene-set signatures representing highly expressed cell-type-specific genes (Supplementary data **4**)  Supplementary Data 4
Genes (8): LONRF2, COQ2, BGN, ASAP2, PABPC3, G0S2, PTPRD, HSF4

Column: 41467_2018_6498_MOESM7_ESM.xlsx-Sheet1-Unnamed_297
Caption: (Supplementary Table 2) to identify gene-set signatures representing highly expressed cell-type-specific genes (Supplementary data **4**)  Supplementary Data 4
Genes (7): LNPK, MECOM, HSPB8, CIMAP1B, CKAP4, ODF2L, LRPAP1

Column: 41467_2018_6498_MOESM7_ESM.xlsx-Sheet1-Unnamed_298
Caption: (Supplementary Table 2) to identify gene-set signatures representing highly expressed cell-type-specific genes (Supplementary data **4**)  Supplementary Data 4
Genes (9): TM4SF1, ARL3, COX8C, DLC1, RHBDF1, LMO2, CD200, MISP, LDHA

Column: 41467_2018_6498_MOESM7_ESM.xlsx-Sheet1-Unnamed_299
Caption: (Supplementary Table 2) to identify gene-set signatures representing highly expressed cell-type-specific genes (Supplementary data **4**)  Supplementary Data 4
Genes (8): CHKA, S100A16, RDX, KCTD20, DGKD, SCN1B, MAMLD1, ADAM9

Column: 41467_2018_6498_MOESM7_ESM.xlsx-Sheet1-Unnamed_300
Caption: (Supplementary Table 2) to identify gene-set signatures representing highly expressed cell-type-specific genes (Supplementary data **4**)  Supplementary Data 4
Genes (8): FXYD2, A2M, LMO7, FNDC4, UTRN, CPO, DPP6, HERC5

Column: 41467_2018_6498_MOESM7_ESM.xlsx-Sheet1-Unnamed_301
Caption: (Supplementary Table 2) to identify gene-set signatures representing highly expressed cell-type-specific genes (Supplementary data **4**)  Supplementary Data 4
Genes (8): ANKRD23, PLPP5, ZFP36L2, KIF21A, ECE1, HSPB1, FXYD3, ADAM12

Column: 41467_2018_6498_MOESM7_ESM.xlsx-Sheet1-Unnamed_302
Caption: (Supplementary Table 2) to identify gene-set signatures representing highly expressed cell-type-specific genes (Supplementary data **4**)  Supplementary Data 4
Genes (8): ZNF704, HS3ST1, PDGFA, NPDC1, TTC39A, TMEM45A, TFPI, PAPSS2

Column: 41467_2018_6498_MOESM7_ESM.xlsx-Sheet1-Unnamed_303
Caption: (Supplementary Table 2) to identify gene-set signatures representing highly expressed cell-type-specific genes (Supplementary data **4**)  Supplementary Data 4
Genes (8): RPL22L1, ATF3, OR7G3, ROBO2, SLC38A2, BEX5, SLC16A9, SPG7

Column: 41467_2018_6498_MOESM7_ESM.xlsx-Sheet1-Unnamed_304
Caption: (Supplementary Table 2) to identify gene-set signatures representing highly expressed cell-type-specific genes (Supplementary data **4**)  Supplementary Data 4
Genes (8): CDH18, TBC1D24, IL6R, PGM1, PARVA, APOO, CBLB, NFKBIA

Column: 41467_2018_6498_MOESM7_ESM.xlsx-Sheet1-Unnamed_305
Caption: (Supplementary Table 2) to identify gene-set signatures representing highly expressed cell-type-specific genes (Supplementary data **4**)  Supplementary Data 4
Genes (9): MALT1, SUSD2, BDH2, NAMPT, BTBD8, A1CF, TBC1D8, MAPRE2, WFS1

Column: 41467_2018_6498_MOESM7_ESM.xlsx-Sheet1-Unnamed_306
Caption: (Supplementary Table 2) to identify gene-set signatures representing highly expressed cell-type-specific genes (Supplementary data **4**)  Supplementary Data 4
Genes (8): REST, NCAPG, LBH, MAN1C1, SLC44A4, GPR137B, ZHX3, SLC25A34

Column: 41467_2018_6498_MOESM7_ESM.xlsx-Sheet1-Unnamed_307
Caption: (Supplementary Table 2) to identify gene-set signatures representing highly expressed cell-type-specific genes (Supplementary data **4**)  Supplementary Data 4
Genes (8): AGT, RETSAT, IL4R, AKAP12, NRXN1, PLD3, ME1, COL5A3

Column: 41467_2018_6498_MOESM7_ESM.xlsx-Sheet1-Unnamed_308
Caption: (Supplementary Table 2) to identify gene-set signatures representing highly expressed cell-type-specific genes (Supplementary data **4**)  Supplementary Data 4
Genes (9): ZNF91, WDR59, TMCC2, TNFAIP1, TMSB10, AMOTL1, ANXA9, TPH1, MFAP5

Column: 41467_2018_6498_MOESM7_ESM.xlsx-Sheet1-Unnamed_309
Caption: (Supplementary Table 2) to identify gene-set signatures representing highly expressed cell-type-specific genes (Supplementary data **4**)  Supplementary Data 4
Genes (9): GNAS, WNT4, PLAGL1, ANXA4, RSU1, CDX2, CKB, MELTF, HYCC1

Column: 41467_2018_6498_MOESM7_ESM.xlsx-Sheet1-Unnamed_310
Caption: (Supplementary Table 2) to identify gene-set signatures representing highly expressed cell-type-specific genes (Supplementary data **4**)  Supplementary Data 4
Genes (9): HOOK1, QKI, SDC2, SDC4, SH3KBP1, MYCL, PRKACB, CCNG1, TMEM9

Column: 41467_2018_6498_MOESM7_ESM.xlsx-Sheet1-Unnamed_311
Caption: (Supplementary Table 2) to identify gene-set signatures representing highly expressed cell-type-specific genes (Supplementary data **4**)  Supplementary Data 4
Genes (9): TSPAN15, TUBA1C, XPOT, PTGS2, MYO15A, NAP1L5, PDE4D, CHI3L2, SOX4

Column: 41467_2018_6498_MOESM7_ESM.xlsx-Sheet1-Unnamed_312
Caption: (Supplementary Table 2) to identify gene-set signatures representing highly expressed cell-type-specific genes (Supplementary data **4**)  Supplementary Data 4
Genes (9): CC2D2A, TRPV6, IFITM3, PDZD8, MTHFD2, NFIX, GSTA5, STMN1, PMEPA1

Column: 41467_2018_6498_MOESM7_ESM.xlsx-Sheet1-Unnamed_313
Caption: (Supplementary Table 2) to identify gene-set signatures representing highly expressed cell-type-specific genes (Supplementary data **4**)  Supplementary Data 4
Genes (9): ZNF503, MCCC1, TNFRSF25, NPY, LYSMD2, ACTN1, PRSS22, GDA, TTC13

Column: 41467_2018_6498_MOESM7_ESM.xlsx-Sheet1-Unnamed_314
Caption: (Supplementary Table 2) to identify gene-set signatures representing highly expressed cell-type-specific genes (Supplementary data **4**)  Supplementary Data 4
Genes (9): MELTF, PRR15L, NMNAT2, BACE1, CCDC74A, RNASEK, NRG3, RIPOR1, RPS4X

Column: 41467_2018_6498_MOESM7_ESM.xlsx-Sheet1-Unnamed_315
Caption: (Supplementary Table 2) to identify gene-set signatures representing highly expressed cell-type-specific genes (Supplementary data **4**)  Supplementary Data 4
Genes (9): BUD23, CD59, MT3, CTNNB1, GSTP1, TIAM1, SYTL5, RNF24, NT5C1B

Column: 41467_2018_6498_MOESM7_ESM.xlsx-Sheet1-Unnamed_316
Caption: (Supplementary Table 2) to identify gene-set signatures representing highly expressed cell-type-specific genes (Supplementary data **4**)  Supplementary Data 4
Genes (8): LGALS1, PTGES, AKAP11, CD82, FANCI, OLFM1, EPS8, LCE3C

Column: 41467_2018_6498_MOESM7_ESM.xlsx-Sheet1-Unnamed_317
Caption: (Supplementary Table 2) to identify gene-set signatures representing highly expressed cell-type-specific genes (Supplementary data **4**)  Supplementary Data 4
Genes (9): MID1, HOMER2, PTMA, P2RX5, RETREG1, CAMK2N1, ATP8A2, ARHGEF17, G6PC3

Column: 41467_2018_6498_MOESM7_ESM.xlsx-Sheet1-Unnamed_318
Caption: (Supplementary Table 2) to identify gene-set signatures representing highly expressed cell-type-specific genes (Supplementary data **4**)  Supplementary Data 4
Genes (9): MLLT1, P2RX6, SLC27A6, CYBB, EEF1D, ADGRA2, PTCH1, TEX36, KLHL3

Column: 41467_2018_6498_MOESM7_ESM.xlsx-Sheet1-Unnamed_319
Caption: (Supplementary Table 2) to identify gene-set signatures representing highly expressed cell-type-specific genes (Supplementary data **4**)  Supplementary Data 4
Genes (8): PARP12, HMCN1, MYO5B, SPEG, KCNF1, KIAA1217, CBX6, SLC26A2

Column: 41467_2018_6498_MOESM7_ESM.xlsx-Sheet1-Unnamed_320
Caption: (Supplementary Table 2) to identify gene-set signatures representing highly expressed cell-type-specific genes (Supplementary data **4**)  Supplementary Data 4
Genes (9): RPS6KA3, NEDD9, LSR, RHOC, VLDLR, TNS3, EEIG1, PARP3, PLIN3

Column: 41467_2018_6498_MOESM7_ESM.xlsx-Sheet1-Unnamed_321
Caption: (Supplementary Table 2) to identify gene-set signatures representing highly expressed cell-type-specific genes (Supplementary data **4**)  Supplementary Data 4
Genes (9): PARP4, GLUL, KIAA0319, BCAR3, PDGFC, PXN, FFAR1, DUSP5, ZNF395

Column: 41467_2018_6498_MOESM7_ESM.xlsx-Sheet1-Unnamed_322
Caption: (Supplementary Table 2) to identify gene-set signatures representing highly expressed cell-type-specific genes (Supplementary data **4**)  Supplementary Data 4
Genes (9): SLC37A4, MAP3K20, SAV1, SUSD1, RB1, KCNG1, SNX29, TMEM200A, PDZD4

Column: 41467_2018_6498_MOESM7_ESM.xlsx-Sheet1-Unnamed_323
Caption: (Supplementary Table 2) to identify gene-set signatures representing highly expressed cell-type-specific genes (Supplementary data **4**)  Supplementary Data 4
Genes (9): TAGLN2, SNAP23, FAM47E, TRIB3, PEAR1, NKD1, NLGN1, VEGFB, ST6GAL1

Column: 41467_2018_6498_MOESM7_ESM.xlsx-Sheet1-Unnamed_324
Caption: (Supplementary Table 2) to identify gene-set signatures representing highly expressed cell-type-specific genes (Supplementary data **4**)  Supplementary Data 4
Genes (9): MXRA7, LPAR1, ATP6V0E2, RPL13A, SHC1, PELI1, TENT5A, YES1, MYO1E

Column: 41467_2018_6498_MOESM7_ESM.xlsx-Sheet1-Unnamed_325
Caption: (Supplementary Table 2) to identify gene-set signatures representing highly expressed cell-type-specific genes (Supplementary data **4**)  Supplementary Data 4
Genes (9): TXNRD1, CDR2L, GRM8, RAB23, PLCXD3, PEX11A, H1-2, HSPH1, RASA4

Column: 41467_2018_6498_MOESM7_ESM.xlsx-Sheet1-Unnamed_326
Caption: (Supplementary Table 2) to identify gene-set signatures representing highly expressed cell-type-specific genes (Supplementary data **4**)  Supplementary Data 4
Genes (9): EDIL3, EPHA2, NPR2, CNTN4, TMEM150B, HAS2, PIPOX, UACA, CGNL1

Column: 41467_2018_6498_MOESM7_ESM.xlsx-Sheet1-Unnamed_327
Caption: (Supplementary Table 2) to identify gene-set signatures representing highly expressed cell-type-specific genes (Supplementary data **4**)  Supplementary Data 4
Genes (9): WNK3, DUSP4, NOVA1, MEDAG, CEP170, SEMA6B, RNF2, ACOX1, PLD1

Column: 41467_2018_6498_MOESM7_ESM.xlsx-Sheet1-Unnamed_328
Caption: (Supplementary Table 2) to identify gene-set signatures representing highly expressed cell-type-specific genes (Supplementary data **4**)  Supplementary Data 4
Genes (9): ADGRG6, CDC37, GPAA1, PI4KA, SPSB1, IGFL3, COL11A2, PLEC, VTN

Column: 41467_2018_6498_MOESM7_ESM.xlsx-Sheet1-Unnamed_329
Caption: (Supplementary Table 2) to identify gene-set signatures representing highly expressed cell-type-specific genes (Supplementary data **4**)  Supplementary Data 4
Genes (9): SHROOM3, CEBPG, TTC9, ROR1, SPRY4, RGS9, PRICKLE1, TPSG1, EMB

Column: 41467_2018_6498_MOESM7_ESM.xlsx-Sheet1-Unnamed_330
Caption: (Supplementary Table 2) to identify gene-set signatures representing highly expressed cell-type-specific genes (Supplementary data **4**)  Supplementary Data 4
Genes (8): PRKX, IDH1, MEX3B, KLF13, NECTIN4, TSPYL5, C4orf51, ANXA7

Column: 41467_2018_6498_MOESM7_ESM.xlsx-Sheet1-Unnamed_331
Caption: (Supplementary Table 2) to identify gene-set signatures representing highly expressed cell-type-specific genes (Supplementary data **4**)  Supplementary Data 4
Genes (7): RBP1, ATP1B3, FMN2, MYH9, WDR7, MRTFB, PTPRK

Column: 41467_2018_6498_MOESM7_ESM.xlsx-Sheet1-Unnamed_332
Caption: (Supplementary Table 2) to identify gene-set signatures representing highly expressed cell-type-specific genes (Supplementary data **4**)  Supplementary Data 4
Genes (9): PLOD2, REST, PTPRU, PRG3, PDZK1IP1, SCAMP1, SLC38A8, ADGRG1, SERINC1

Column: 41467_2018_6498_MOESM7_ESM.xlsx-Sheet1-Unnamed_333
Caption: (Supplementary Table 2) to identify gene-set signatures representing highly expressed cell-type-specific genes (Supplementary data **4**)  Supplementary Data 4
Genes (9): NCOR2, ZFAND5, TES, LIMS1, PLP2, RAG1, SPRED1, HLA-DPB1, HYCC1

Column: 41467_2018_6498_MOESM7_ESM.xlsx-Sheet1-Unnamed_334
Caption: (Supplementary Table 2) to identify gene-set signatures representing highly expressed cell-type-specific genes (Supplementary data **4**)  Supplementary Data 4
Genes (9): MCF2L2, G6PC2, MITF, TMEM204, TSPAN13, PABPC4, RAPGEF5, KLHL24, DPRX

Column: 41467_2018_6498_MOESM7_ESM.xlsx-Sheet1-Unnamed_335
Caption: (Supplementary Table 2) to identify gene-set signatures representing highly expressed cell-type-specific genes (Supplementary data **4**)  Supplementary Data 4
Genes (9): LMO4, HLA-E, NDUFA7, NEXN, ABRACL, SLC22A4, RBFOX1, CRIM1, TNFRSF11A

Column: 41467_2018_6498_MOESM7_ESM.xlsx-Sheet1-Unnamed_336
Caption: (Supplementary Table 2) to identify gene-set signatures representing highly expressed cell-type-specific genes (Supplementary data **4**)  Supplementary Data 4
Genes (9): MLEC, CBS, H2AC13, CDKN2D, CYP1A1, TPT1, RBM11, UBE3C, CYSTM1

Column: 41467_2018_6498_MOESM7_ESM.xlsx-Sheet1-Unnamed_337
Caption: (Supplementary Table 2) to identify gene-set signatures representing highly expressed cell-type-specific genes (Supplementary data **4**)  Supplementary Data 4
Genes (8): PFKP, LRRC10B, SLC25A36, TPGS2, PDE3B, TMEM158, ADM2, RNF183

Column: 41467_2018_6498_MOESM7_ESM.xlsx-Sheet1-Unnamed_338
Caption: (Supplementary Table 2) to identify gene-set signatures representing highly expressed cell-type-specific genes (Supplementary data **4**)  Supplementary Data 4
Genes (8): OTULINL, RADX, ETS1, RNF186, SLC30A2, LPCAT2, GABRB3, KLHL42

Column: 41467_2018_6498_MOESM7_ESM.xlsx-Sheet1-Unnamed_339
Caption: (Supplementary Table 2) to identify gene-set signatures representing highly expressed cell-type-specific genes (Supplementary data **4**)  Supplementary Data 4
Genes (9): GYPC, RPS19, RNF25, LMO2, ADCY2, GAS7, P4HA2, WDR1, CDC37L1

Column: 41467_2018_6498_MOESM7_ESM.xlsx-Sheet1-Unnamed_340
Caption: (Supplementary Table 2) to identify gene-set signatures representing highly expressed cell-type-specific genes (Supplementary data **4**)  Supplementary Data 4
Genes (9): SRGAP1, SSTR5, LAMC1, SPATS2L, CDH10, RPAP1, ACLY, CBX6, LRRC59

Column: 41467_2018_6498_MOESM7_ESM.xlsx-Sheet1-Unnamed_341
Caption: (Supplementary Table 2) to identify gene-set signatures representing highly expressed cell-type-specific genes (Supplementary data **4**)  Supplementary Data 4
Genes (9): PCSK9, USP18, GMNN, GPNMB, MDFIC, CRELD1, SCIN, ANKRD11, CSDE1

Column: 41467_2018_6498_MOESM7_ESM.xlsx-Sheet1-Unnamed_342
Caption: (Supplementary Table 2) to identify gene-set signatures representing highly expressed cell-type-specific genes (Supplementary data **4**)  Supplementary Data 4
Genes (7): FGF9, ZNF217, ATCAY, KIRREL3, CERCAM, MEF2A, USP25

Column: 41467_2018_6498_MOESM7_ESM.xlsx-Sheet1-Unnamed_343
Caption: (Supplementary Table 2) to identify gene-set signatures representing highly expressed cell-type-specific genes (Supplementary data **4**)  Supplementary Data 4
Genes (8): ZFP36L2, THAP5, TCTA, RND1, PTGS1, CD74, NCK2, SH2D2A

Column: 41467_2018_6498_MOESM7_ESM.xlsx-Sheet1-Unnamed_344
Caption: (Supplementary Table 2) to identify gene-set signatures representing highly expressed cell-type-specific genes (Supplementary data **4**)  Supplementary Data 4
Genes (9): PHACTR2, APIP, CPNE8, GYPC, RBPMS, SHE, RRBP1, HLA-DQB1, RAP1A

Column: 41467_2018_6498_MOESM7_ESM.xlsx-Sheet1-Unnamed_345
Caption: (Supplementary Table 2) to identify gene-set signatures representing highly expressed cell-type-specific genes (Supplementary data **4**)  Supplementary Data 4
Genes (9): SLC24A2, MPZL1, PITPNC1, PTCH2, RASGRP1, JPT1, VWA5B2, ADD3, LSAMP

Column: 41467_2018_6498_MOESM7_ESM.xlsx-Sheet1-Unnamed_346
Caption: (Supplementary Table 2) to identify gene-set signatures representing highly expressed cell-type-specific genes (Supplementary data **4**)  Supplementary Data 4
Genes (8): RDX, BAD, SLC25A29, MAN1C1, FAT1, CEMIP2, PIM3, CCSER2

Column: 41467_2018_6498_MOESM7_ESM.xlsx-Sheet1-Unnamed_347
Caption: (Supplementary Table 2) to identify gene-set signatures representing highly expressed cell-type-specific genes (Supplementary data **4**)  Supplementary Data 4
Genes (9): SFRP1, PPL, GBP2, TRIM2, COX17, UBE2J1, H3C4, CNOT12, SLC36A1

Column: 41467_2018_6498_MOESM7_ESM.xlsx-Sheet1-Unnamed_348
Caption: (Supplementary Table 2) to identify gene-set signatures representing highly expressed cell-type-specific genes (Supplementary data **4**)  Supplementary Data 4
Genes (9): ANO6, JPT1, CTNND2, TP53INP2, SESN1, CTSS, HEG1, FAM169A, SLC44A2

Column: 41467_2018_6498_MOESM7_ESM.xlsx-Sheet1-Unnamed_349
Caption: (Supplementary Table 2) to identify gene-set signatures representing highly expressed cell-type-specific genes (Supplementary data **4**)  Supplementary Data 4
Genes (9): ADAMTS18, IL18, COL9A3, ANKRD65, IFI6, FAM114A1, SLC9A9, OSMR, IL6ST

Column: 41467_2018_6498_MOESM7_ESM.xlsx-Sheet1-Unnamed_350
Caption: (Supplementary Table 2) to identify gene-set signatures representing highly expressed cell-type-specific genes (Supplementary data **4**)  Supplementary Data 4
Genes (7): SCG3, ITGAV, CNN3, BMP2, ADRA2A, PKM, FAM162A

Column: 41467_2018_6498_MOESM7_ESM.xlsx-Sheet1-Unnamed_351
Caption: (Supplementary Table 2) to identify gene-set signatures representing highly expressed cell-type-specific genes (Supplementary data **4**)  Supplementary Data 4
Genes (8): HLA-DMB, MSI2, FOXJ3, CACNB2, ADA, RPS12, MAP7D3, APP

Column: 41467_2018_6498_MOESM7_ESM.xlsx-Sheet1-Unnamed_352
Caption: (Supplementary Table 2) to identify gene-set signatures representing highly expressed cell-type-specific genes (Supplementary data **4**)  Supplementary Data 4
Genes (9): NUCB2, IL1R1, NGRN, PAK3, SULT1C2, SPTBN1, HSD17B7, KITLG, STX19

Column: 41467_2018_6498_MOESM7_ESM.xlsx-Sheet1-Unnamed_353
Caption: (Supplementary Table 2) to identify gene-set signatures representing highly expressed cell-type-specific genes (Supplementary data **4**)  Supplementary Data 4
Genes (9): ARHGEF12, CERCAM, TYROBP, TFPI, SULT4A1, ADRA2A, SORBS2, FGF7, RIIAD1

Column: 41467_2018_6498_MOESM7_ESM.xlsx-Sheet1-Unnamed_354
Caption: (Supplementary Table 2) to identify gene-set signatures representing highly expressed cell-type-specific genes (Supplementary data **4**)  Supplementary Data 4
Genes (9): HMGN5, HENMT1, TFRC, CMTM8, SERINC1, SLC66A3, IFITM2, HMGB1, SUMO4

Column: 41467_2018_6498_MOESM7_ESM.xlsx-Sheet1-Unnamed_355
Caption: (Supplementary Table 2) to identify gene-set signatures representing highly expressed cell-type-specific genes (Supplementary data **4**)  Supplementary Data 4
Genes (8): FHOD1, CACYBP, ID2, IL37, ARHGAP1, BIRC3, SYBU, LASP1

Column: 41467_2018_6498_MOESM7_ESM.xlsx-Sheet1-Unnamed_356
Caption: (Supplementary Table 2) to identify gene-set signatures representing highly expressed cell-type-specific genes (Supplementary data **4**)  Supplementary Data 4
Genes (9): EDN3, TAS2R46, PRPS2, TOX3, PWWP3B, MACF1, RCAN2, KLHL40, CTSL

Column: 41467_2018_6498_MOESM7_ESM.xlsx-Sheet1-Unnamed_357
Caption: (Supplementary Table 2) to identify gene-set signatures representing highly expressed cell-type-specific genes (Supplementary data **4**)  Supplementary Data 4
Genes (9): MYH9, TBCCD1, GASK1B, PPM1H, MAPRE1, EMB, CAPN2, TPX2, HLA-DRB1

Column: 41467_2018_6498_MOESM7_ESM.xlsx-Sheet1-Unnamed_358
Caption: (Supplementary Table 2) to identify gene-set signatures representing highly expressed cell-type-specific genes (Supplementary data **4**)  Supplementary Data 4
Genes (8): RCAN2, ENO1, CD81, RASL12, THRA, XPNPEP1, ITGB2, FIMP1

Column: 41467_2018_6498_MOESM7_ESM.xlsx-Sheet1-Unnamed_359
Caption: (Supplementary Table 2) to identify gene-set signatures representing highly expressed cell-type-specific genes (Supplementary data **4**)  Supplementary Data 4
Genes (9): TBC1D9, ARPC2, TIMP4, KDELR3, CEND1, BCL9, SMAD3, KCNJ15, RCN1

Column: 41467_2018_6498_MOESM7_ESM.xlsx-Sheet1-Unnamed_360
Caption: (Supplementary Table 2) to identify gene-set signatures representing highly expressed cell-type-specific genes (Supplementary data **4**)  Supplementary Data 4
Genes (9): MYL12B, RHBDD2, TMED6, ATP9A, WWTR1, HCK, CLDN2, RUNX1T1, KCNK4

Column: 41467_2018_6498_MOESM7_ESM.xlsx-Sheet1-Unnamed_361
Caption: (Supplementary Table 2) to identify gene-set signatures representing highly expressed cell-type-specific genes (Supplementary data **4**)  Supplementary Data 4
Genes (9): TMEM132A, KRTAP12-3, LAT2, ALDH3A2, RAB27A, PDE4DIP, CD59, PHLDA2, PEAK1

Column: 41467_2018_6498_MOESM7_ESM.xlsx-Sheet1-Unnamed_362
Caption: (Supplementary Table 2) to identify gene-set signatures representing highly expressed cell-type-specific genes (Supplementary data **4**)  Supplementary Data 4
Genes (8): PBX3, FDX1, PIP4P2, TMEM37, HLA-B, SYT4, TMX4, TNFRSF10B

Column: 41467_2018_6498_MOESM7_ESM.xlsx-Sheet1-Unnamed_363
Caption: (Supplementary Table 2) to identify gene-set signatures representing highly expressed cell-type-specific genes (Supplementary data **4**)  Supplementary Data 4
Genes (9): SYT8, CFL1, FIGNL1, TSPAN15, TSHZ2, PCBD1, CREBRF, OLFM2, LATS2

Column: 41467_2018_6498_MOESM7_ESM.xlsx-Sheet1-Unnamed_364
Caption: (Supplementary Table 2) to identify gene-set signatures representing highly expressed cell-type-specific genes (Supplementary data **4**)  Supplementary Data 4
Genes (8): CITED2, MCC, ZNF418, TSPAN1, HLA-DQA1, PODXL, PRKAR2B, LRRC59

Column: 41467_2018_6498_MOESM7_ESM.xlsx-Sheet1-Unnamed_365
Caption: (Supplementary Table 2) to identify gene-set signatures representing highly expressed cell-type-specific genes (Supplementary data **4**)  Supplementary Data 4
Genes (8): LAMC1, TSPAN5, VCL, ZCCHC14, CLDN7, MYO10, LCLAT1, VSIG4

Column: 41467_2018_6498_MOESM7_ESM.xlsx-Sheet1-Unnamed_366
Caption: (Supplementary Table 2) to identify gene-set signatures representing highly expressed cell-type-specific genes (Supplementary data **4**)  Supplementary Data 4
Genes (8): USP54, ARL4C, MYL5, SERPINA6, CCPG1, SH3GL2, INPP5F, TUSC3

Column: 41467_2018_6498_MOESM7_ESM.xlsx-Sheet1-Unnamed_367
Caption: (Supplementary Table 2) to identify gene-set signatures representing highly expressed cell-type-specific genes (Supplementary data **4**)  Supplementary Data 4
Genes (8): DGLUCY, MAN1A1, VAV2, HMGN3, RPL29, CENPW, CD248, NAP1L2

Column: 41467_2018_6498_MOESM7_ESM.xlsx-Sheet1-Unnamed_368
Caption: (Supplementary Table 2) to identify gene-set signatures representing highly expressed cell-type-specific genes (Supplementary data **4**)  Supplementary Data 4
Genes (8): APPL2, RAB31, VSIG8, KRAS, C5AR1, STC2, ST3GAL3, SYNJ2

Column: 41467_2018_6498_MOESM7_ESM.xlsx-Sheet1-Unnamed_369
Caption: (Supplementary Table 2) to identify gene-set signatures representing highly expressed cell-type-specific genes (Supplementary data **4**)  Supplementary Data 4
Genes (8): H6PD, KLF12, ANGPTL2, DNAJA4, YY2, FIGLA, WWC1, MAP6

Column: 41467_2018_6498_MOESM7_ESM.xlsx-Sheet1-Unnamed_370
Caption: (Supplementary Table 2) to identify gene-set signatures representing highly expressed cell-type-specific genes (Supplementary data **4**)  Supplementary Data 4
Genes (8): STMN2, ZBTB45, SLC44A1, MAN1A2, SIK3, TGIF1, PABPC1, SREBF1

Column: 41467_2018_6498_MOESM7_ESM.xlsx-Sheet1-Unnamed_371
Caption: (Supplementary Table 2) to identify gene-set signatures representing highly expressed cell-type-specific genes (Supplementary data **4**)  Supplementary Data 4
Genes (7): AFAP1, CDH1, PXDC1, ZBTB48, BNIP3L, CDIP1, EGFL7

Column: 41467_2018_6498_MOESM7_ESM.xlsx-Sheet1-Unnamed_372
Caption: (Supplementary Table 2) to identify gene-set signatures representing highly expressed cell-type-specific genes (Supplementary data **4**)  Supplementary Data 4
Genes (7): SLC35D2, NTN4, ZNF182, TRIQK, MIA2, STAC, VSTM4

Column: 41467_2018_6498_MOESM7_ESM.xlsx-Sheet1-Unnamed_373
Caption: (Supplementary Table 2) to identify gene-set signatures representing highly expressed cell-type-specific genes (Supplementary data **4**)  Supplementary Data 4
Genes (8): SOCS3, RUFY3, ZNF624, FOXC2, RAC2, MIMS2, PRTFDC1, GPX7

Column: 41467_2018_6498_MOESM7_ESM.xlsx-Sheet1-Unnamed_374
Caption: (Supplementary Table 2) to identify gene-set signatures representing highly expressed cell-type-specific genes (Supplementary data **4**)  Supplementary Data 4
Genes (7): ZNF699, PEBP1, NPTN, SERPINA3, TSPAN2, WARS1, TRAF4

Column: 41467_2018_6498_MOESM7_ESM.xlsx-Sheet1-Unnamed_375
Caption: (Supplementary Table 2) to identify gene-set signatures representing highly expressed cell-type-specific genes (Supplementary data **4**)  Supplementary Data 4
Genes (8): NTN1, C5orf15, VASN, KCNH2, MSN, PSMB10, ZNF727, SDF2L1

Column: 41467_2018_6498_MOESM7_ESM.xlsx-Sheet1-Unnamed_376
Caption: (Supplementary Table 2) to identify gene-set signatures representing highly expressed cell-type-specific genes (Supplementary data **4**)  Supplementary Data 4
Genes (8): NEFM, CXADR, ZNF90, ISL1, DHRS3, S100A6, RNF13, ENAH

Column: 41467_2018_6498_MOESM7_ESM.xlsx-Sheet1-Unnamed_377
Caption: (Supplementary Table 2) to identify gene-set signatures representing highly expressed cell-type-specific genes (Supplementary data **4**)  Supplementary Data 4
Genes (8): CCL19, TAPBP, LCN10, DNAJB1, NIPSNAP3A, ZP1, SPRED2, IDH2

Column: 41467_2018_6498_MOESM7_ESM.xlsx-Sheet1-Unnamed_378
Caption: (Supplementary Table 2) to identify gene-set signatures representing highly expressed cell-type-specific genes (Supplementary data **4**)  Supplementary Data 4
Genes (7): DAPL1, CSF1R, PPIA, LPIN1, NNMT, TCTN1, AMOTL2
